Paper: PMC9418244
Gene lists read by software from the paper's tables and supplementary files (Rummagene). Names were converted to human gene symbols, whatever the organism studied; row order is not kept.

Column: 41419_2022_Article_5168.nxml--Table_1
Caption: Total RNA was extracted using TRI Reagent (Sigma), according to the manufacturer’s instructions. RNA (0.5–**1**)  Primers for qPCRGeneACTBACTG1CTGFCOL1A1CYR61DUSP1FN1MYL9P16/INK4SerpinE1TBPTHBS1TPM1TPM2
Genes (12): ACTB, ACTG1, CCN1, CCN2, COL1A1, DUSP1, FN1, MYL9, TBP, THBS1, TPM1, TPM2
